Paper: PMC10626173
Source: Rummagene, which extracts columns of genes from supplementary tables. Genes are given as human symbols even where the study used another organism, and not in the table's order.

Column: mmc10.xlsx-Sheet1-Table_S3_List_of_outlier_genes_Supplementary_Table_1
Caption: Supplementary Table S3List of outlier genes
Genes (504): ABCA4, ABCB11, ABCB4, ABCC8, ABCD1, ACAD9, ACADM, ACADS, ACADVL, ACAT1, ACTA1, ACTA2, ACTB, ACTC1, ACTG1, ACTG2, ACVRL1, ADA, ADA2, ADAMTS13, ADAR, ADSL, AGXT, AICDA, ALAS2, ALDH3A2, ALDH7A1, ALOX12B, ALPL, AMH, AMHR2, ANG, APOA1, APOE, APRT, AQP2, AR, ARG1, ARSA, ARSB, ARX, ASAH1, ASL, ASNS, ASPA, ASS1, ATL1, ATP1A2, ATP1A3, ATP2A2, ATP2C1, ATP7A, ATP7B, AVP, AVPR2, BCKDHB, BEST1, BMPR2, BRAF, BRCA1, BTD, BTK, C19orf12, CALM1, CALM2, CAPN3, CASR, CBS, CCN6, CD40LG, CD46, CDKL5, CDKN2A, CDKN3, CFH, CFI, CFTR, CHCHD10, CHRNE, CHST6, CLCN1, CLCN5, CLCN7, CLCNKB, CLDN16, CLN6, CLN8, CNGA3, COL1A1, COL1A2, COL2A1, COL3A1, COL4A1, COL4A3, COL4A4, COL4A5, COL6A1, COL6A2, COL7A1, COLQ, COMP, CPA1, CPOX, CPS1, CPT2, CRB1, CRX, CRYAA, CRYBB2, CTLA4, CTNS, CTSC, CTSK, CYB5R3, CYBA, CYBB, CYP11B1, CYP17A1, CYP1B1, CYP21A2, CYP27B1, DBT, DCX, DDC, DDX3X, DES, DGUOK, DHCR7, DYSF, EBP, ECHS1, EDA, EDAR, EDNRB, EFNB1, EIF2B2, EIF2B5, ELANE, ENG, EPM2A, ETFA, ETFDH, EXT1, EZH2, F10, F11, F13A1, F2, F7, F8, F9, FA2H, FAH, FAS, FBN1, FECH, FGB, FGF23, FGFR1, FGFR2, FGG, FH, FKRP, FMO3, FOXC1, FOXF1, FOXG1, FOXL2, FOXP3, FRMD7, FUS, FUT1, FXN, FZD4, G6PC1, G6PD, GAA, GABRA1, GABRB3, GALC, GALNS, GALT, GAMT, GATA2, GATA3, GATA4, GBA1, GCDH, GCH1, GCK, GDAP1, GFAP, GH1, GJA1, GJA3, GJA8, GJB1, GJB2, GJB3, GJB6, GJC2, GLA, GLB1, GLDC, GLRA1, GLUD1, GMPPB, GNAO1, GNAS, GNB1, GNE, GNRHR, GP1BB, GP9, GPI, GPR143, GUCA1A, GUCY2D, GUSB, HADHB, HBA1, HBA2, HBB, HBD, HBG2, HDAC8, HEXA, HEXB, HGD, HINT1, HJV, HMBS, HMGCL, HNF1A, HNF4A, HPRT1, HRAS, HSD17B10, HSD17B3, HSD3B2, HSPB1, HTRA1, IDS, IDUA, IL2RG, INS, INSR, IRF6, ITGA2B, IVD, JAG1, KCNA1, KCNB1, KCNE1, KCNH2, KCNJ1, KCNJ11, KCNJ2, KCNQ1, KCNQ2, KIT, KRAS, KRT14, KRT5, L1CAM, L2HGDH, LCAT, LDLR, LIPA, LMNA, LMX1B, LPL, LRP5, LZTR1, MAT1A, MAX, MC2R, MC4R, MCCC2, MECP2, MEN1, MFN2, MLC1, MLH1, MMACHC, MMUT, MPV17, MPZ, MSH2, MTHFR, MTM1, MUTYH, MVK, MYBPC3, MYH7, MYL2, MYO7A, MYOC, NAA10, NAGLU, NDP, NDUFV1, NEU1, NF1, NFIX, NHLRC1, NKX2-1, NKX2-5, NLRP3, NMNAT1, NOG, NOTCH3, NPC1, NPHS1, NPHS2, NR0B1, NR2F1, NR5A1, NRAS, NRL, NSD1, NYX, OCA2, OCRL, OPA1, OTC, PAFAH1B1, PAH, PANK2, PAX2, PAX3, PAX6, PCCA, PCCB, PCDH19, PDHA1, PDX1, PHEX, PIGA, PINK1, PITX2, PKD1, PKLR, PLA2G6, PLN, PLP1, PMM2, PMP22, PNP, PNPO, POLG, POLR1C, PORCN, POU3F4, PPARG, PPOX, PRF1, PRKAR1A, PRKN, PRNP, PROC, PROK2, PROKR2, PROS1, PRPH2, PRPS1, PRSS1, PSEN1, PTEN, PTPN11, PTS, PURA, PYCR1, PYGM, QDPR, RAB27A, RAF1, RAG1, RAG2, RB1, RDH12, RDH5, REEP1, RET, RHO, RIT1, RNASEH2B, RP2, RPE65, RPS19, RPS6KA3, RS1, RUNX2, RYR2, SBDS, SCN1A, SCN2A, SCN4A, SCN5A, SCN8A, SDHB, SDHC, SDHD, SEC23B, SERPINA1, SERPINC1, SERPING1, SFTPC, SGCA, SGSH, SH2D1A, SHH, SHOX, SIX3, SLC12A3, SLC16A2, SLC20A2, SLC22A5, SLC25A1, SLC25A15, SLC26A4, SLC2A1, SLC35A2, SLC37A4, SLC3A1, SLC40A1, SLC45A2, SLC4A1, SLC5A2, SLC6A1, SLC6A8, SLC7A9, SLCO2A1, SLURP1, SMAD3, SMC1A, SMN1, SMPD1, SOD1, SOX10, SOX9, SPAST, SPINK1, SQSTM1, SRY, STAR, STAT1, STAT3, STK11, STUB1, STXBP1, SUCLG1, SURF1, TAFAZZIN, TARDBP, TBL1XR1, TBX5, TERT, TGFBI, TGFBR1, TGFBR2, TGM1, TH, THAP1, THRB, TIMP3, TK2, TMEM67, TMPRSS3, TNFRSF1A, TNNC1, TNNI3, TNNT2, TP53, TP63, TPM1, TPM2, TPO, TPP1, TREX1, TSC2, TSHR, TSPAN12, TTR, TUBA1A, TUBB2B, TUBB4A, TULP1, TWIST1, TWNK, TYR, UBIAD1, UMOD, UROD, UROS, VCP, VDR, VHL, VWF, WAS, WFS1, WNT1, WNT10A, ZC4H2
